Paper: PMC4715764
Gene lists read by software from the paper's tables and supplementary files (Rummagene). Names were converted to human gene symbols, whatever the organism studied; row order is not kept.

Column: v1.xml-Table_1-Gene
Genes (12): DNAH2, IGFN1, LAMC3, NNT, OCA2, OTUD1, PRR35, QSOX2, RGL3, SPEM1, USHBP1, WRN

Column: v1.xml-Table_2-Gene
Genes (10): DDIAS, GRIN3B, LENG8, LRRK2, MADD, POGLUT3, SLC19A3, SLC24A4, SLC8A3, STARD9
